Gene lists read by software from the paper's tables and supplementary files (Rummagene). Names were converted to human gene symbols, whatever the organism studied; row order is not kept.

Genes (6): C3 PSEN2 C2 APP C5 C4A
Column: mmc4.xlsx-PUBLIC-Unnamed_1
Caption: examined postmortem brain samples of seven AD patients along with five age-matched normal controls (**Table S3**)  Table S3. Human Brain Tissue Table, related to Figure 7

Paper: PMC9213774
